Paper: PMC8261504 (part 170 of 183)
Source: Rummagene, which extracts columns of genes from supplementary tables. Genes are given as human symbols even where the study used another organism, and not in the table's order.

Column: ADVS-8-2101458-s006.xlsx-S_Table_8_1_TCGA-Unnamed_639
Caption: Supporting Table 8.1  Click here for additional data file
Genes (91): AACS, ADAR, ALX4, ARHGEF2, ATP6V1H, BCL2A1, BCL7B, BTBD3, CA2, CA3, CABLES1, CALML4, CCNY, CEP72, CEP95, CFLAR, COX18, CRYGS, CYP2D6, CZIB, DIXDC1, DPEP2, ETFB, EXOSC2, FAT2, FKBP8, GCSH, GFM1, GLIPR1, GNG2, GPR83, HMBS, HMGN4, IDO1, IL2, INHBA, INPP5B, JARID2, KAT6A, KIF16B, KLF7, MCM7, MGLL, MMP23B, MRPL11, MTUS1, MX1, NEIL3, NR5A2, NUMA1, PGK1, PLOD2, POLD4, PPP2R2A, PRRT3, PRSS2, PSMB1, PSMD10, PTH2R, RAB8B, RAI1, RPS6KA1, RRS1, SCAMP3, SCRT1, SLC2A1, SLC35F5, SLC4A1AP, SLC4A3, SLC5A6, SLC7A1, SLURP1, SNAPC5, SOCS6, SOWAHA, TAFA2, TDG, TERF1, THSD7A, TP53, TSPAN1, TTC39B, UQCC5, USP54, VPS37B, WASF2, WDR62, WIPF2, WNT7A, YEATS2, ZXDB

Column: ADVS-8-2101458-s006.xlsx-S_Table_8_1_TCGA-Unnamed_640
Caption: Supporting Table 8.1  Click here for additional data file
Genes (88): ABCC5, AGBL5, AKNA, ANKRD18B, ANKRD65, ATF2, BATF2, C16orf54, CBX4, CCDC85C, CEMIP, CENPN, CLCN6, CLK4, COX4I1, CPLANE1, CRKL, CTR9, DDX28, DDX39A, DOCK1, F7, FBXO30, FDFT1, FICD, FOXD4L3, GFPT1, GNG13, HERC6, HIPK2, IGF2BP3, INHBB, ITGA6, ITGB8, ITIH5, KIF18B, KIF1B, LRIF1, LRIG3, MAP4K5, MCM3, MKKS, MPHOSPH9, MRPL58, MSH6, NADK, NARF, NRDC, NUP133, OR13H1, PAK2, PCCB, PGRMC1, PHLDB2, PLOD3, PLXNB1, PRDX2, PREB, PREX1, PRKG2, PRPSAP1, RHOB, RMND5B, RNF14, RNF168, RPRD2, RPS6KA2, SAMM50, SENP1, SLC1A3, SLC23A2, SLC75A1, SMARCA5, SMARCC2, SPACA1, SPOCK3, ST3GAL6, ST8SIA1, STRBP, SUSD1, SUSD4, TAF5, THRAP3, UACA, VTA1, WDHD1, WNT4, YME1L1

Column: ADVS-8-2101458-s006.xlsx-S_Table_8_1_TCGA-Unnamed_641
Caption: Supporting Table 8.1  Click here for additional data file
Genes (92): ABCD3, ACTB, ACTL7A, ADK, AHCYL1, ANKRD39, ARL4A, BLOC1S6, C3orf52, CCP110, CD3G, CEMIP, CHD1L, CSNK1E, CXCL16, CYP2R1, DARS2, DHX15, EFEMP2, ELOVL5, FOXL2, FRY, FYTTD1, GM2A, GNB1, GPAA1, GRAMD2A, HEATR5B, HOXB5, HOXC5, IFI44, IFT22, IMPDH2, INHBC, ITM2A, KCTD2, KLHL29, KMO, LSM3, MORN1, MSL1, MTHFD1L, MTMR4, NGF, NOB1, NQO1, NTRK1, NUDT14, PA2G4, PARP1, PHF19, PIGC, PIK3CA, PLOD2, PLP2, POLR3F, POMC, PPP1CA, PPP4R3B, PRAME, PRMT3, PRSS1, PSMA5, RAB40B, RABIF, RACK1, RASSF2, RB1CC1, RPS6KA3, RPS6KA6, RPUSD1, SACS, SCD, SLC75A1, SPSB1, STK4, TBR1, THBS4, TLR3, TMEM120A, TMOD2, TMT1B, TOMM34, TOP1MT, TRAF4, UNC13B, UTP18, WASHC3, XIAP, YIF1B, ZNF480, ZNF562

Column: ADVS-8-2101458-s006.xlsx-S_Table_8_1_TCGA-Unnamed_642
Caption: Supporting Table 8.1  Click here for additional data file
Genes (90): AARS1, ADAMTS5, ADM, ADRB1, ARHGEF6, BET1, CACYBP, CBFB, CBS, CC2D1A, CDC42BPB, CEBPZ, CHLSN, CNOT8, COLGALT2, COQ2, CSPG4, CX3CR1, DDX3X, DDX47, DKK1, ENOPH1, FAM90A1, FGR, FIGN, FZD2, GALNT10, GSE1, H2BC14, HCN4, HDGFL2, HMOX2, HNMT, HSD17B3, HYDIN, INHBE, ISG20L2, KHDRBS1, KRT85, LSMEM2, MDN1, MIF, MITF, MYCBP2, MYLIP, MYO1E, NCAPH, NEBL, NLK, NMD3, NOC3L, NRM, PAX2, PEBP1, PHF13, PIGV, PLCXD1, PLPP6, PPBP, PPP1R3C, PPP2R2B, PROX2, PRSS12, PTGER2, RAC1, RNF7, RPL36AL, RPS6KB2, SAXO2, SEMA3C, SGO2, SHC1, SIVA1, SKIDA1, SLC37A4, SMC4, SMC5, SNRNP40, SPIRE1, TCP11L1, THSD1, TMEM158, TMEM59, TOMM5, TRIM8, TUBG1, UAP1L1, UBE2C, ZEB2, ZNF223

Column: ADVS-8-2101458-s006.xlsx-S_Table_8_1_TCGA-Unnamed_643
Caption: Supporting Table 8.1  Click here for additional data file
Genes (91): ACOX1, ACTR2, ADAMTSL1, AKAP12, ANXA7, ARL1, ATP1A1, BZW1, CAPN9, CCNE1, CD48, CD58, CDC7, CLGN, CNKSR2, CNOT11, CNTFR, COL4A2, CPA1, DENND5A, DOCK4, ECH1, EIF4ENIF1, ELOVL1, ESD, EXOSC3, FHOD3, FIRRM, FLI1, FNIP2, GPN1, GTSE1, H1-5, HCAR2, HDAC5, HDGF, HEBP1, HORMAD1, ID1, INS, IQGAP3, KIF3C, LAPTM5, LIX1, LYPLA1, MAFB, MORF4L2, MTF2, MYO5B, NDP, NFIL3, NLRP6, NRG4, NRROS, OOEP, PHOSPHO2, PNMA2, PPAT, PPIF, PPP1CA, PRNP, PRSS2, PSEN2, RAC2, RBBP6, RHOD, RMND5A, ROBO1, RPS27A, S100B, SERBP1, SERPINA10, SLC26A2, SLC35A3, SMAD6, SMARCA5, SMIM20, SNRPE, SPANXB1, SPTBN1, TANC1, TAT, TBX3, TNFSF9, TSPAN14, UTP23, VASP, WNK1, WRAP73, YKT6, ZAP70

Column: ADVS-8-2101458-s006.xlsx-S_Table_8_1_TCGA-Unnamed_644
Caption: Supporting Table 8.1  Click here for additional data file
Genes (92): ADRB1, ALDH8A1, ATP2B2, AVP, BIRC6, BTBD3, CA7, CCDC80, CDK19, CITED2, CLDN23, CNN2, CTRB2, EEIG1, ELANE, ELF5, FAS, FASN, FBXL18, FBXO11, FBXO28, FGB, FUBP3, G3BP2, GJA1, GLIPR2, GNAS, GPX6, GRHL2, GTPBP3, HDGFL2, HMG20B, HMGB2, HNRNPDL, HNRNPU, IARS2, IFITM3, INO80D, INS-IGF2, KIAA1143, KLHL20, KRT10, KRTAP2-4, LIMA1, MFGE8, MKLN1, MSH5, MYO9B, MYOM2, NAGK, NAP1L1, NDUFB8, NELL2, NOL11, NOL4L, NRP1, OSBPL10, P3H2, PACSIN1, PAPPA, PAWR, PDCD10, PER3, PILRB, PKNOX2, PLK5, PRSS3, PTGS1, RASGRF1, REPS2, RGS16, RNF207, RRAGC, S100A12, SCAF11, SEH1L, SETD7, SLC6A11, SMARCC1, SPEF1, SQLE, SRSF6, TBC1D2B, TINAGL1, TLE5, TNFSF9, TPR, UCK2, UQCRC2, VEGFA, WDTC1, ZNF565

Column: ADVS-8-2101458-s006.xlsx-S_Table_8_1_TCGA-Unnamed_645
Caption: Supporting Table 8.1  Click here for additional data file
Genes (90): AIMP2, APOA5, BAX, BLTP3B, C12orf60, C1R, CALCR, CAMK2D, CANX, CASK, CD47, CDK16, CHST6, CIDEA, CNIH2, CNRIP1, COX5B, CSPG4, CST3, DCPS, DDB1, DDIAS, DLX3, DNAJC9, DNMBP, EGLN1, FJX1, FMO5, GDF15, HDDC2, HIVEP1, HNRNPH2, IDH3G, IFITM10, INHBB, INSL3, INSYN2A, KCNS3, LY6E, MARS2, MET, METTL25B, MXI1, NFIC, NKIRAS1, NMD3, NOL6, NPFFR2, NPNT, NR1I2, NRIP1, NSUN6, NUP62, PARP2, PATZ1, PPP2CA, PRKCSH, PRMT3, PTBP1, PUS7, PZP, RAB38, RAB4B, RALGDS, RAP1GDS1, RAP2B, RASGRF2, RCN2, RCOR1, RHOBTB2, S100A1, S100B, SDHD, SEC23B, SEMA4D, SLC43A3, SNAP23, SRD5A1, SSB, STX8, SUMO2, TAP1, TEKT2, THAP5, TNFSF14, TRPM7, TTF2, UMOD, ZMYM1, ZNF664

Column: ADVS-8-2101458-s006.xlsx-S_Table_8_1_TCGA-Unnamed_646
Caption: Supporting Table 8.1  Click here for additional data file
Genes (87): ABCD4, AFAP1L2, AGO1, ALDH2, ARRDC3, BCL2A1, BUB1B, CA4, CA5A, CASP4, CASP8, CD164, CD46, CEMIP, CENPK, CHRM2, DDIT4, DGKG, DHDDS, DNTTIP2, DPEP1, DPP3, ENTREP3, ERCC6, FLAD1, FLT3, FTSJ3, GET3, GINS2, GPC3, GSTM1, GXYLT1, H4C13, HMGB3, HPRT1, HRH4, HSD3B1, HSPA4, IL10RA, INSL5, ISCU, IWS1, JAK3, KIRREL1, LGALS8, LPIN2, ME2, MED21, MED24, MELK, METTL8, MFNG, MRTFA, MT1X, NICOL1, NRCAM, PCBP2, PDE9A, PIR, PITPNA, POU3F2, PPIL2, PPP2CB, PPP2R1B, PRNP, PRSS23, PSD4, PSMD14, PSME2, RAB5IF, RAD51, RFX5, RPS26, RTL5, SAA1, SARNP, SCN8A, SERPINA1, SLC35B4, SOX12, TCF7L2, TEX10, TMBIM1, TOMM40, UBE2G1, VMP1, ZHX1

Column: ADVS-8-2101458-s006.xlsx-S_Table_8_1_TCGA-Unnamed_647
Caption: Supporting Table 8.1  Click here for additional data file
Genes (86): ADD3, C8orf58, CACNA1G, CAP1, CASP10, CCND1, CD59, CEP70, CFB, CLIP4, CMPK1, COLGALT2, CTSE, DCAF13, DCP1A, EFHD1, ELMO1, ELOC, ENY2, FBXO7, FCER1G, GNB4, GSTM3, HERC1, HSPD1, HSPG2, INSL6, ISLR, KBTBD11, KDM6A, KIAA0232, KXD1, LAPTM4B, LHX4, LSM4, MIS12, MTCL1, MXD3, MYL12A, NCOA3, NDUFV2, NOC4L, NQO2, NTN4, NUP210, NUP214, ODR4, PCSK5, PDE1B, PICALM, PPP2R1A, PRKD3, PSME3IP1, PSMG2, PSTPIP1, PTPRU, RDX, RIOX2, RPS6KB1, SAP18, SEC11C, SERPINA10, SLC22A3, SLC25A24, SLC25A33, SLC6A18, SNU13, SPOP, SPTLC2, SSC4D, STARD5, STX7, SUSD3, TAF1D, TMEM126B, TMEM35B, TRIM67, TRMT13, TTC7B, UBE2W, USP1, VHL, XRN1, ZAR1, ZNF106, ZNF714

Column: ADVS-8-2101458-s006.xlsx-S_Table_8_1_TCGA-Unnamed_648
Caption: Supporting Table 8.1  Click here for additional data file
Genes (90): ACAT2, ADGRG1, AGK, ANPEP, ANTXR2, ANXA2R, ARL4A, BCLAF1, C1QL1, CCDC170, CCNG2, CDK17, CENPF, CEP15, CIRBP, CORO7, COX16, CXCL3, CYB5B, CYTH2, DAP3, DCAF7, DDIT4, DEDD2, DPYSL2, E2F7, EIF1, FAM168B, GADD45B, HDAC2, HMGN2, HSPA1B, HSPA6, IL6R, IRAG2, ISM1, KCNK10, KDM3A, KPNB1, KRT10, KRT77, LLGL2, MAPK12, MRPL37, MTARC2, MYB, NDUFAF7, NOC2L, NRBP2, NTNG2, NUMB, NUP153, PCBP2, PHB1, PIK3C2A, PIK3R3, PITPNM1, PLK1, PMPCB, PPP2R1B, PRKCA, RAB2A, RAB3GAP1, RAMAC, RB1CC1, RITA1, RMDN1, RPL14, RXFP1, SERPINA11, SLC6A7, SNAI3, SNAPC1, SORBS1, SORT1, SPOCK1, SRCAP, STK40, SUCLG2, TMEM87A, TRIM28, UBAP2, UBE3A, UBE3B, VASN, VPS41, WDR54, WFDC2, ZNF205, ZNF367

Column: ADVS-8-2101458-s006.xlsx-S_Table_8_1_TCGA-Unnamed_649
Caption: Supporting Table 8.1  Click here for additional data file
Genes (87): AGMAT, ANXA3, AOX1, ARHGAP4, AVPR1A, BSPRY, C21orf91, CABLES2, CACNB1, CCNL1, CFDP1, CHAC1, COG7, COL5A2, COMP, CREM, DBP, DCT, DNAJC10, DNAJC16, EIF3D, FHDC1, FOXN3, GEMIN6, GNG5, H1-6, H4C5, HDAC2, HOXB2, HOXD9, ISM2, IVNS1ABP, JCAD, KDM4B, KIFC1, KRAS, KSR1, LFNG, LIMD1, MAB21L2, MAPK6, MGAT5, MLXIPL, MTRF1, MTX3, MUC1, NCEH1, NFE2L2, NPS, OR6K2, OSBPL10, PEX2, PFN2, PLAT, PLCL2, PMAIP1, PPP6C, PPRC1, PRDM13, PRIM1, PSG4, PTEN, RAB4A, RABGAP1, RADX, RNF123, RNF166, RPL14, SERPINA12, SERPINB6, SH3GL3, SKAP2, SLC35B4, SLC35G2, SRSF3, STARD4, STRAP, SYS1, TMED4, TMEM135, TNFSF4, TP53, TTLL4, UBA2, WASHC4, YAP1, ZDHHC14

Column: ADVS-8-2101458-s006.xlsx-S_Table_8_1_TCGA-Unnamed_650
Caption: Supporting Table 8.1  Click here for additional data file
Genes (87): ADAM17, ADGRF1, AKAP9, AKIRIN2, AKR1B15, ALAD, ANKRD1, ANP32E, ARB2A, ATF2, ATF3, CCNT1, CD274, CFAP96, CIP2A, CNNM4, COPS5, CREBBP, CYTH2, DPP3, DSN1, EGR3, EIF3G, ESRP2, FASTKD1, FHIP2A, FJX1, FOXQ1, FZD4, GEMIN2, GNG7, HABP4, HES7, HMGCR, ID3, JKAMP, KATNB1, KITLG, LRRC1, LRRFIP1, MLPH, MLX, MOV10, MRGPRF, MRPL23, MRPS10, MSRA, MT2A, NFIL3, OPN1LW, OSR1, PCSK1, PPP2R5D, PREX1, PRKX, PRNP, PSAP, RAD21, RASA2, RBM18, RHCE, RIMKLA, RIOK1, RIOK3, RPL31, RRP1B, RSBN1, S1PR2, S1PR4, SERPINA2, SH3YL1, SLC35D3, SNX1, STX8, TBC1D2, TLCD3A, TMEM102, TMPRSS5, UBE2O, ULBP2, WARS1, YWHAB, ZCCHC2, ZMAT2, ZNF277, ZNF398, ZNF879

Column: ADVS-8-2101458-s006.xlsx-S_Table_8_1_TCGA-Unnamed_651
Caption: Supporting Table 8.1  Click here for additional data file
Genes (88): ALG13, ANKRD28, AP2A2, AP3M2, ARID5B, ARRB2, AVPR1B, BHLHA9, CCDC152, CCNA1, CLN6, CLSTN2, COMMD10, DAB2, DDOST, DHX33, DMRT1, DPYSL5, EDEM1, FAM111A, FAM13C, FITM2, FOXQ1, HOOK1, HOXB2, HSF4, IQCK, KIAA0513, KIF2C, KLF9, KRABD4, LEFTY1, LIMD2, LMAN1, LNPK, LSM10, LYSMD1, METAP2, MKLN1, MLC1, MNAT1, MYO9A, NASP, NAV1, NBAS, NDFIP2, NOC3L, NR6A1, P4HA2, PAFAH1B1, PAICS, PDE2A, PDHB, PITX2, PNPO, PRKCQ, PTBP2, PYY, RAI2, RAP2C, RB1, RGR, RNF126, RSAD2, SEC13, SEC24D, SEC61B, SEMA6D, SERPINA3, SGSM2, SLC35A2, SLC43A1, SLC9A4, SLC9A6, SLX9, SPHKAP, STAG1, TADA1, TIPRL, TLCD3A, TMEM87A, TPM3, UGT2A1, VAX1, ZBED4, ZBTB47, ZDHHC13, ZNF512B

Column: ADVS-8-2101458-s006.xlsx-S_Table_8_1_TCGA-Unnamed_652
Caption: Supporting Table 8.1  Click here for additional data file
Genes (86): ADAM10, AFF4, AGRP, ANOS1, ARHGAP12, ARHGAP22, AUH, BHLHE40, BLK, BTN3A1, CA4, CCDC9B, CCN1, CD24, CDC20, CDK9, CEBPG, CHMP4A, CHSY1, CORO6, CRAT, EDN2, EPS8L1, ERN2, FBLIM1, FOXK2, FUBP1, GATAD1, GEMIN6, GLIS2, GNS, GRIP2, HOXC4, HVCN1, HYLS1, IER3IP1, IFT54, LDLRAP1, LEFTY2, LRRC71, LYN, LZTFL1, MEF2A, MRPL50, MTMR9, MUTYH, NDUFB2, NF2, NRM, NRP2, NUP155, ORC2, PARP1, PGAP4, PGR, PHTF2, PLXNC1, PNPLA2, POLE2, PPP3CA, PWP1, RAB40B, RGS1, RTL10, SCN5A, SEC23IP, SERPINA4, SH3PXD2A, SMAD6, SNRPE, SRP54, STX16, TMEM37, TRMT1, TSNAX, TTLL7, TVP23A, UPF3B, UQCRQ, VGLL4, VSIR, VSTM2L, XPOT, ZNF556, ZNF688, ZNRF2

Column: ADVS-8-2101458-s006.xlsx-S_Table_8_1_TCGA-Unnamed_653
Caption: Supporting Table 8.1  Click here for additional data file
Genes (86): AARS1, ACOT13, ACTL6B, ADCY9, ANGPT1, ARHGDIB, ASMTL, BLM, BLVRB, C11orf52, CACNG1, CALML5, CARNS1, CBLB, CCDC85B, CD14, CD34, CDK5RAP3, CFAP251, CHST7, COL4A5, COX7B, CPEB3, CRACR2A, CRHBP, CYP1B1, DAPP1, DCTN6, DCTPP1, DTL, DUSP4, EFNB2, FANCG, FBXW11, FLNC, FRMD5, GPBP1, HNRNPF, IDS, ITGA4, ITPKB, KIF26A, LEP, LSM2, MAP3K14, MAZ, MED16, MFSD2A, MIF, MTMR14, MTRR, MYC, MYCBP, NEDD9, NHERF2, NSMAF, PEX3, PGD, PISD, POLRMT, PPP3CB, PPT1, PRPF40A, PTHLH, RGS2, RLIM, RRM2, SAR1A, SEC14L1, SELL, SERPINA5, SLC15A2, SLC9A6, SYNGR4, SZRD1, TANK, TBX3, TM2D3, TMEM109, TSPAN13, YAF2, YWHAH, ZBTB38, ZHX3, ZMYND15, ZNF394

Column: ADVS-8-2101458-s006.xlsx-S_Table_8_1_TCGA-Unnamed_654
Caption: Supporting Table 8.1  Click here for additional data file
Genes (86): ABI1, ACOT7, ACOX1, AP5S1, ARHGAP19, ATAD3A, AXL, B2M, BATF2, BLOC1S5, CANX, CAPRIN2, CEP295, CEP41, CETN3, CHAC2, CHST8, COX5A, DDX24, DHX35, DUOX2, EIF3F, EPB41, ERRFI1, FABP5, FAH, FERMT2, FOXL2, G6PD, GRID1, GTF2IRD2, HIC1, HOXA9, IMPA1, KARS1, KCNMB4, KIF18B, LAMA1, LIF, LSM4, LURAP1L, MAB21L3, METTL1, MFAP3, MSLN, MSR1, NBPF1, NOD2, NUDCD1, ODF2, OGT, PABPC1, PABPC3, PDAP1, PDGFRA, PELP1, PHLPP1, PPP3R1, RBM8A, RECQL4, RGS4, RIGI, ROGDI, RPL3, RRAGA, SAC3D1, SERPINA6, SOD1, SRPK2, SYT7, TBC1D19, TENT5C, TMF1, TOM1L2, TOX, TSC22D2, TSNAX, TSPOAP1, TTK, UBXN11, UGGT1, VPS13A, WDFY1, WDR13, WNT6, WSCD1

Column: ADVS-8-2101458-s006.xlsx-S_Table_8_1_TCGA-Unnamed_655
Caption: Supporting Table 8.1  Click here for additional data file
Genes (85): ACKR5, ACTB, ADCY1, ADIG, ALPL, AOC3, ARGLU1, ASL, ATOSA, AXIN1, BBLN, CAPRIN1, CASP3, CD9, CDC42BPA, CPEB2, DCTPP1, DDX42, DLK2, DNAJB2, DNALI1, DUSP3, ENO1, ENOPH1, ERG28, ESPL1, EVC, EWSR1, FUT8, GIPC2, GPC5, GPR21, H2AC13, HK2, HLA-A, HS6ST2, HSP90AB1, IFIH1, IFRD1, IL1R1, IL2RB, JMJD6, LARGE1, LLGL1, LMAN1, LMNB1, LMO2, LTA, MOGS, MPV17, MRPL24, MUCL3, NDUFB10, NLGN2, NLK, NOL7, NUBP2, OAF, PIK3C2G, POLR1A, PPY, PREX2, PRKAG2, PSMD6, RGS7, RIMBP3, RSL1D1, SERPINA7, SIX4, SLC10A6, SLC30A9, SLC3A2, SMAP2, SMDT1, SRD5A1, SRSF10, SRSF9, STAG2, STXBP5, TFDP1, TGFBR2, TRIM65, TSPAN6, VTN, ZEB2

Column: ADVS-8-2101458-s006.xlsx-S_Table_8_1_TCGA-Unnamed_656
Caption: Supporting Table 8.1  Click here for additional data file
Genes (89): ACSL5, ADGRG1, ARID4B, ARLN, ATF5, AVPR2, BCL10, BET1, C11orf96, C1GALT1, CCDC28B, CD5, CDK18, CENPK, CEPT1, CHL1, DIMT1, DNAH3, ECSIT, EEF1A1, ERBB3, F2RL1, FAM241B, FOXQ1, FZR1, GATAD2A, GNAI3, GPATCH3, HELLS, INSM2, JARID2, KIF13A, LAMTOR4, LEPROTL1, LTA4H, LTB, MAP2K7, MDH1, MDM2, MEF2A, MPO, NABP1, NCBP3, NEK3, NETO2, NGB, NKX6-1, NUCKS1, NUDC, OTX2, PAGR1, PERP, PHF8, PHOSPHO2, POLK, PRKCI, PRR15L, PRRC2B, RAD51D, RBSN, RGS12, RMDN3, RPL35, SACK1A, SECISBP2L, SERPINA9, SF3B3, SIAH2, SLC20A2, SLCO2A1, SMYD5, SOWAHB, SPEM2, TGM5, THOC6, TIMM10, TLK2, TPK1, TPP2, TRPV2, TSPAN31, TUBA4A, UBE2L6, UBE2T, UTP15, VPS33B, XPO5, XRCC3, ZNF623

Column: ADVS-8-2101458-s006.xlsx-S_Table_8_1_TCGA-Unnamed_657
Caption: Supporting Table 8.1  Click here for additional data file
Genes (87): ABCB11, ACADSB, AGO4, ARL9, BATF3, C1D, CDK4, CDK8, CEP112, CREB3, CRISPLD1, CSAG2, DACH2, DEGS1, DEXI, DIS3, ECI2, EDEM3, EVI5L, EVL, FAM25A, FBP1, FCHSD2, FGF11, FOXQ1, GEM, GEMIN6, GIPC1, GLUD1, HMGXB4, HNRNPD, HS3ST6, HSPA9, IFI27L1, INO80B, KATNBL1, KCNMB4, KDELR1, KLF13, LDLR, LMOD1, LRATD1, MAP2K1, MAP2K4, MDK, MEAK7, MIGA1, MINDY1, MRPS15, MT1X, MUTYH, NASP, NIP7, NKX3-1, NR2F1, OAT, PABIR2, PCGF3, PGM3, POU6F1, PRSS33, PTGER3, PTPRC, RBBP6, RHO, RNF19A, RPP30, S100A2, SCUBE3, SEC22A, SERPINB1, SLC25A44, SLC38A1, SMIM14, SREBF1, SRM, TBL2, TECR, TMEM106C, TMEM208, TP53I3, UACA, UAP1, WDR45B, ZIC1, ZNF263, ZNF689

Column: ADVS-8-2101458-s006.xlsx-S_Table_8_1_TCGA-Unnamed_658
Caption: Supporting Table 8.1  Click here for additional data file
Genes (86): ABCA13, ABCA5, ACAD8, ACIN1, AKAP10, AKNA, ALDH4A1, ALDH5A1, ANKRD13A, ARSK, BRD1, CABP4, CARD9, CASQ1, CCNC, CD37, CDCA7L, CDH13, CDK19, CEBPA, CHAF1A, CHRNB1, CLCN5, CLK4, DAZAP1, FBN1, FBXL14, FMNL2, GABPB2, GNA13, GPRASP1, HAPSTR1, HEY2, HGF, HS2ST1, IDH3B, IFI35, IHH, IL4, IMMP2L, INA, IRAK1, IRF3, KLHL21, KRIT1, KRT80, LETMD1, LRP6, LYAR, LYZL4, MAN2A1, MEGF10, PLCG2, POLE, POLR2H, POR, PPP2R1A, PRKACA, RBCK1, RBM3, RLN2, RPL4, SERPINB10, SERPINB2, SERPINH1, SGF29, SH2B3, SLC13A4, SLC1A3, SMIM14, SNX5, STX8, TACC3, TAX1BP1, TBK1, TEKT2, TENT4A, TRIP10, TSC22D3, UBE2M, WDR36, WEE1, ZAP70, ZNF503, ZNF506, ZNF671

Column: ADVS-8-2101458-s006.xlsx-S_Table_8_1_TCGA-Unnamed_659
Caption: Supporting Table 8.1  Click here for additional data file
Genes (87): ACTR1B, AGO1, ANO8, ANXA2, BLMH, C1orf74, C7orf57, CACNA1G, CCDC198, CDC45, CDIPT, CENPQ, CENPW, CNIH3, COLEC12, COQ8A, CPS1, CYP3A4, DGKB, DGLUCY, DHRS9, DNAAF5, ELAC2, EPS8L3, ESYT2, ESYT3, FAM3C, FBXO22, FRYL, GZMA, H1-6, HACD1, HINT3, HLCS, HTT, IGFBP7, INHBB, IPO11, KIF9, LCMT1, LMO2, MEGF11, MRPL32, MRPL44, NADSYN1, NAE1, NBPF11, NKX2-5, NOA1, PAX5, PLIN4, POLE, POU5F1, PPIE, PRKACB, PROX1, PRRG4, PSMC2, RACK1, ROCK1, SCG2, SEMA4C, SERPINB11, SLC43A1, SLC49A4, SLC5A3, SLIT3, SMC5, SNN, SQLE, SRRM2, SWAP70, SYNJ1, TAF5, TCEA1, TEDC2, TMF1, TNFAIP8, TNFSF12-TNFSF13, TREML4, TTC19, TUBB3, TUBD1, UBL3, YAF2, ZKSCAN5, ZNF521

Column: ADVS-8-2101458-s006.xlsx-S_Table_8_1_TCGA-Unnamed_660
Caption: Supporting Table 8.1  Click here for additional data file
Genes (86): ADAR, ALDH9A1, ARPC4, ARV1, ATP6V1E1, AXL, BCKDHA, BCL2L11, BTG1, CBLB, CDH2, CLSTN1, COQ9, CSPP1, CTSS, CYBC1, DARS1, DKK1, DLG4, EGFR, EIF2S2, ELOVL5, EPCAM, ERCC3, FBXO5, FGF14, FOXE1, GGA2, GPX4, GUCY2D, GUSB, H1-2, H2BC15, HAX1, HEXIM1, HSP90B1, HSPD1, HTRA2, LCE1A, LEO1, LRRC45, MAD2L1, MAN1A2, MAOA, MEGF6, MLLT6, MPDU1, MRPL3, MTDH, MYC, NCOA1, NDN, NDUFB4, NEFL, NEUROG2, NUCB2, NUF2, OAZ2, OPN1SW, PCNX4, PFDN4, PJA1, PLXNB1, POLE3, PPP1R14B, PPP3CA, PRKACG, RBBP5, SERPINB12, SFXN3, SLC25A16, SLC39A4, SMC2, SNX29, STK17B, TLL1, TRIB2, USP14, VDAC2, WDR36, WDR62, WNT5B, WRAP73, YIPF1, ZNF292, ZNF91

Column: ADVS-8-2101458-s006.xlsx-S_Table_8_1_TCGA-Unnamed_661
Caption: Supporting Table 8.1  Click here for additional data file
Genes (86): ALDH1A1, ATAD2, ATOSA, BCL2, BDKRB1, C4B, CALHM3, CCT8, CDT1, CLC, CLK4, CLSTN2, CPSF1, CRIPT, CSNK1G2, CUL3, DNAI4, DOCK6, DPAGT1, EEIG2, EIF3A, ERH, F11, FADS1, FAIM, FANCE, FCF1, GCFC2, GEM, GSK3B, GUCY1B1, HDGF, IDS, IFNGR2, INA, ISYNA1, KDM1A, LBH, MAK16, MEGF8, MIB1, MLST8, MRPS25, MYRIP, NAA15, NSMCE3, NUCKS1, OPLAH, PCBP1, PEG3, PEX12, PIGW, PLEKHA5, PRKAG1, PRKAR1A, PRPSAP2, PTP4A2, RBM25, REEP1, RGCC, RIPK3, RNASEH2A, SENP2, SERPINB13, SHISA9, SLC26A4, SLC46A3, SLC67A1, SMURF2, SOAT1, SRP54, SRPRB, TAF2, TFCP2L1, TMEM120B, TMEM213, TNFAIP2, TUBG1, TXNIP, TYK2, USP1, USP43, VPS35, WIF1, WNT6, ZFP36L1

Column: ADVS-8-2101458-s006.xlsx-S_Table_8_1_TCGA-Unnamed_662
Caption: Supporting Table 8.1  Click here for additional data file
Genes (87): ADIPOQ, AGO1, AGO3, ALX4, ANP32E, ANXA1, AP4B1, BDKRB2, BNIP3L, BOLA2, C10orf95, CDC27, CDCA8, CFL2, CRADD, CXCL8, DDX3X, DYNLL2, EDF1, ERCC4, FAM81A, FAS, FGFBP3, FTO, GALM, GINS2, GLP2R, H2AX, HACD3, IDS, ITM2C, JUND, LCOR, LDLRAP1, MAP1LC3B, MAPK8, MATN2, MEGF9, MORC2, MUC6, MYO1H, NAV1, NAV2, NOS1, NRG1, NRK, PCMTD2, PGK1, PPP3R1, PRKAR1B, PRKG2, PTN, PTS, QPRT, RAD51AP1, RBM22, RBM7, RCBTB1, RGS1, RNF25, RNF7, RPP40, RPS23, SCHIP1, SERPINB2, SERPINH1, SF3A3, SIMC1, SLC25A40, SNAPC1, SOCS2, SPATS1, STK24, SUN1, SYNGR1, TAF5, TFPI2, THAP2, TMEM59, TNFAIP1, TRIM24, TRIM32, TRIM45, TTI1, WSB1, YAP1, ZNF304

Column: ADVS-8-2101458-s006.xlsx-S_Table_8_1_TCGA-Unnamed_663
Caption: Supporting Table 8.1  Click here for additional data file
Genes (86): AJUBA, ARHGAP20, ARHGAP28, ARHGEF2, ATP2A2, AUTS2, BAG3, BMERB1, CABLES2, CACHD1, CACNB3, CAPZA2, CCDC88A, CDYL, CENPF, CENPV, CEP350, CLCN4, CMTR1, CRACR2B, CSTB, CUL5, CYP4F2, DLL1, DRC3, DYNC1H1, ETF1, FARSB, FOXG1, GALNT7, GLIS1, GLUL, GOLGA4, GPX1, HLTF, HSPD1, KDM6A, KDSR, KRT83, LACRT, LIG3, LPAR1, LPXN, LRRFIP2, MANEA, MARK3, MFHAS1, MOB1B, MPV17L, MST1, NKTR, NT5C2, PEX6, PGAM1, PHB1, PIGA, PKD2, PPT2, PQBP1, PRKAR2A, PTK2, RAB2A, RASGRP4, RECK, RNASEH2B, RPS27A, SAA1, SERPINB3, SGPL1, SLC10A3, SLC15A1, SLC27A5, SLC7A7, SMC4, STK32B, TBX2, TEX30, TMEM201, TMEM97, TOM1L2, TWF2, VSX2, WDR89, WNT6, WWOX, ZNF445

Column: ADVS-8-2101458-s006.xlsx-S_Table_8_1_TCGA-Unnamed_664
Caption: Supporting Table 8.1  Click here for additional data file
Genes (84): ACKR3, ADAMTS12, ANP32B, AP4B1, ASS1, ATP10D, CALU, CCP110, CD2AP, CDC20, CDC6, CLEC2B, COL17A1, COX8A, CRYBA2, CRYBG3, CTNNB1, CTSF, CTSS, DDX41, DEFB131A, DRAP1, DRD5, DUSP1, EGR1, EML4, FBXO21, GART, HIKESHI, JADE1, KCNV1, LDHD, MAOA, MIEF2, MLH1, MRPL40, NAIP, NEFM, NFYB, NIBAN1, NMI, NOAZFP, NPTX1, NUP205, ORC3, PDXDC1, PEG3, PFKFB3, PIGT, PLCL1, PON3, PPDPF, PRKAR2B, PRKCA, PROM1, PROM2, PTPN13, PTPRF, RCN1, RFC2, RIC1, RIOK2, RPL18, SCG2, SCT, SERBP1, SERPINB4, SLC16A1, SLC22A23, SLC9A2, SMIM7, SPA17, SRSF1, SYNE3, TTPA, TXNDC17, UBA5, UFM1, VCL, VKORC1, YTHDC1, ZBTB48, ZEB2, ZNF394

Column: ADVS-8-2101458-s006.xlsx-S_Table_8_1_TCGA-Unnamed_665
Caption: Supporting Table 8.1  Click here for additional data file
Genes (82): AFAP1L2, AKAP9, AP3S1, AQP8, ARHGAP1, ASH1L, ASTN1, BAG2, BCHE, BNIP2, C11orf21, C21orf91, CBLL1, CCDC47, CCNG2, CDC50A, CDCA2, CDH15, CIMIP2B, CLCA1, COL4A6, CSK, CSNK1G3, DIAPH2, DLST, DUSP10, ECHS1, ELP5, FBXO5, FXYD1, GJC3, GNB3, HPSE, HSPH1, INPP4B, IRX2, ISOC1, KLC1, KPNA3, LDLRAD3, LRRC8C, MAPK4, MED1, MIER3, MND1, MSH6, MSTN, NBR1, NDUFB4, NEDD8, NPDC1, OCIAD2, PGF, PGM5, PLK4, POLR3H, PRKCA, PRP4K, PSTPIP2, RUSC1, SCN11A, SCTR, SERPINB5, SLC16A13, SLC33A2, SMARCD1, SMG1, SMOX, SRD5A2, SRSF10, SUZ12, TBC1D10B, TMEM106A, TRAP1, TTC7A, UCK1, VASN, YBX1, YES1, YWHAQ, ZNF280D, ZZEF1

Column: ADVS-8-2101458-s006.xlsx-S_Table_8_1_TCGA-Unnamed_666
Caption: Supporting Table 8.1  Click here for additional data file
Genes (84): ACAT2, AFAP1L2, ATP5MC2, B3GAT3, BCL2L2, BRCA2, C2CD4A, CAPRIN1, CCL5, CPT1A, CYB561, DDR1, DTD1, DYNLT3, FBF1, FTSJ1, FUT6, GRK6, HMG20A, HOXA2, HS1BP3, IFI27L1, ISM2, KRTAP1-5, KRTAP5-10, LAGE3, LIPE, LRRFIP1, MAK, MAPK10, MBTD1, MILR1, MRPL12, MRPL50, MRPS7, MST1, MTF1, NCAM1, NFAT5, NGF, NINJ2, NSDHL, NUP205, OGG1, POFUT2, PRDX6, PRKCB, PRR11, RAB8A, RAB8B, RASA1, RBP4, RBPJ, RIMS2, RNF170, RNF220, RNF38, RPN2, RUNDC1, SAMTOR, SCNN1B, SEH1L, SEMA6D, SERPINB6, SERPINI1, SKA3, SLC5A10, SLCO2A1, SMC1A, SNX1, SRI, STRBP, SUSD3, TM7SF3, TMT1A, TRPC4AP, TSC22D1, TUBB2A, USP2, VIM, WDR5, WFIKKN2, ZNF100, ZZZ3

Column: ADVS-8-2101458-s006.xlsx-S_Table_8_1_TCGA-Unnamed_667
Caption: Supporting Table 8.1  Click here for additional data file
Genes (85): ADGRE2, AGL, AMPD2, ANKRD13C, ANKRD26, ARHGAP11A, ARHGEF9, ARID1B, BAIAP2L1, BCKDK, BST2, C1QBP, CA4, CAPN2, CASP1, CCAR1, CCDC102A, CCL16, CSE1L, DECR1, DLC1, FAM216A, FCER1G, FOLH1, FZR1, GARIN5A, GPRC5A, H2AX, H3C2, HCST, HK2, HOXA7, HOXB1, HSD17B6, IDE, IFI16, JUNB, KCNJ12, KIF2A, KRT17, KTI12, LRP10, METTL9, MRGPRX1, MYO9A, NCALD, NEDD4, NLGN2, NME2, NME5, NODAL, NUCLEOLIN, OGT, OR1G1, PCGF5, PHLDB2, PHTF1, PIN1, PLK1, PRKAA1, PRKCD, PRKRA, PTGER3, RAD23B, RALGPS2, RBM12, RDX, RSRC2, SCD, SERPINB7, SH3GL2, SIRPA, SORCS1, SORCS3, SYNJ2, TGFB2, THBS3, TNFAIP3, TSPAN15, U2AF2, UBE2K, UBN1, UTP20, WBP1, ZNF142

Column: ADVS-8-2101458-s006.xlsx-S_Table_8_1_TCGA-Unnamed_668
Caption: Supporting Table 8.1  Click here for additional data file
Genes (82): ADAM22, ALDH3B1, ARL2BP, ARMC8, ARSI, ART3, ATP11B, ATP6V0C, BBIP1, C10orf88, CASZ1, CCL19, CCNY, COL4A2, CSTB, CXCR4, CYP1A1, CYP4F2, DIO1, DNAJB4, DUSP4, ECHDC1, EEPD1, EZH2, FA2H, FYN, GIP, GPC6, GPRIN3, GPSM1, GRAMD4, H2AX, HMGN2, HNRNPA1, IER5, LANCL1, LIG3, LIMS1, MAP2K1, MAPRE1, MIB2, MINDY1, MRPL34, NAV2, NEUROG1, NRG1, NTRK2, NUDT5, OSBPL7, OXSR1, PBRM1, PDE4B, PKIA, PLAU, PRKCE, PSMD6, PSMD8, RBKS, RBM10, RBM14, RNF187, RRP12, SAP30, SARM1, SELPLG, SENP6, SERPINB8, SHC1, SLC11A2, SLC30A7, SLC6A8, SMIM3, SPSB1, SSUH2, TAP1, TBCE, TM2D1, TTLL12, USP13, VPS13A, YWHAH, ZBTB16

Column: ADVS-8-2101458-s006.xlsx-S_Table_8_1_TCGA-Unnamed_669
Caption: Supporting Table 8.1  Click here for additional data file
Genes (84): ADAMTS6, ANGPT1, CCDC43, CCL20, CCT4, CD52, CD55, CDC25C, CEACAM1, CEP104, CFAP206, CGRRF1, CLTA, COL12A1, CRYM, CXCL8, CYLD, ELOVL2, ENAH, ESCO2, FADS1, FADS3, FASTKD2, FHL1, FOXN1, GMCL1, GNB2, GPR6, GTF2H1, H2AC21, H2AC25, HLA-E, HOMEZ, HYAL3, IMP3, KIF1C, KIFAP3, KLF5, KLHL24, KLHL35, LAMA2, LPAR3, MAPK14, MATR3, MCM4, METAP2, MGME1, MIER3, MVP, NAGA, NOP14, NRG2, NUAK1, NUB1, OGFRL1, PBX1, PDP1, PELI2, PHB2, PHPT1, PLK1, PRKCG, PRSS23, PTPRE, RCC1L, RPS6, SERPINB9, SOCS2, SP1, SRGAP1, SRPK1, SSBP4, STK24, TCF7L2, TGDS, THAP5, TLNRD1, TRIM16, UBE2A, UBXN8, VPS35, YAE1, ZBTB2, ZNF276

Column: ADVS-8-2101458-s006.xlsx-S_Table_8_1_TCGA-Unnamed_670
Caption: Supporting Table 8.1  Click here for additional data file
Genes (85): ADM, ANKRD13B, ANXA6, ASXL1, ATP6V0D1, AUTS2, B9D1, BMI1, C1orf116, CCL21, CDC7, CDT1, CMAS, CREB3L3, CXCR4, CYC1, DLC1, DPH3, EIF3M, FARSB, FGFR1OP2, FOXL1, FOXO3, GABBR2, GALR1, GDF11, GLCCI1, GNRH1, GPC5, GPN3, HS3ST3B1, HSPB1, IL17RD, ITPK1, KIFC3, KLHDC10, LDLRAD3, LTA, MCM3AP, MLLT3, MRPL19, MSRB3, NCBP1, NPAS2, NRG3, NT5C2, NUP35, OCA2, ORAI3, OTUB1, PAX8, PHF21A, POLR2L, PPL, PRKCH, RANBP2, RB1CC1, RET, RNF44, RPN1, RS1, RTL8C, RTN1, RUFY3, SEC31B, SELENOP, SERPINC1, SERPINE1, SERPINF1, SF3A2, SIGIRR, SLC4A9, SMARCA5, SPATA13, SRD5A1, SSBP1, STK17B, TAOK3, TBC1D12, TBCCD1, TFR2, TTF2, VAMP8, ZMYM2, ZNF75A

Column: ADVS-8-2101458-s006.xlsx-S_Table_8_1_TCGA-Unnamed_671
Caption: Supporting Table 8.1  Click here for additional data file
Genes (81): AGPAT5, ANAPC1, APOD, ATF6, BBS7, BCL11B, BLOC1S6, CACNG3, CBR4, CCDC14, CCL25, CD46, CDYL2, CFAP263, CHCHD4, CIDEC, CNBP, CSAG3, CTDSPL2, CYSRT1, DHRS3, DHX33, DMXL2, DYRK3, EPS8L2, GAA, GFPT1, GINS1, GOLT1B, GRIK1, HINT3, INPP5K, ITGB3BP, ITPRID2, KNOP1, LRP10, LTBP3, ME1, MT1A, NHS, NKX3-1, NME1, NPTX2, NRG4, ODC1, PEA15, PGAP1, PRKCQ, PSMB4, PUM2, RAD51AP1, RASA4, RCC2, RPL17, SERPIND1, SERPING1, SKA1, SLC25A1, SLC26A4, SLC4A7, SMURF1, SPRYD4, SPSB1, ST6GALNAC3, STT3B, SUB1, TBXAS1, TELO2, THBS1, TIMCC, TMBIM4, TMEM71, TSC22D1, UNC5B, USP3, UTP15, WWP1, ZNF267, ZNF318, ZNF627, ZRANB3

Column: ADVS-8-2101458-s006.xlsx-S_Table_8_1_TCGA-Unnamed_672
Caption: Supporting Table 8.1  Click here for additional data file
Genes (85): ABHD14A, ABHD17C, AGTR1, ALDOA, ALG8, ANAPC13, APOBEC1, ATP8B2, BCL6, BLCAP, BLZF1, BNIP1, BTG2, BTNL3, CD46, CDK2AP2, CFAP251, CHD1L, CNEP1R1, COQ10A, CTCF, CXCL6, DGKA, DHRS3, DOK4, DPT, DUSP5, EEA1, EIF4E2, EIF4H, FAM131B, GDNF, GPR146, HAND2, HOXD4, ICAM4, IL6ST, ITGA7, KCNIP1, LAMC1, LGALS12, LPAR4, LRP8, LY75, MAPK1, MED17, MGA, MYDGF, NAA38, NEK2, NPC2, NRGN, NRTN, NSMCE2, NUP62, PDK2, PDZK1IP1, PLA2G7, PLEKHB2, PRAM1, PRKAR2B, PTX3, PURA, RAB31, RAD51AP1, RBP7, RNF187, SERPINE1, SF3B2, SLAIN1, SLC48A1, SLFN13, SMARCA1, SNX4, SRSF9, STK24, SYNGR3, TBP, TGIF2LX, TMEM184A, TNPO1, UGCG, USO1, XIAP, ZPBP2

Column: ADVS-8-2101458-s006.xlsx-S_Table_8_1_TCGA-Unnamed_673
Caption: Supporting Table 8.1  Click here for additional data file
Genes (84): ACAD11, AHNAK, AHRR, ARHGAP29, ARID3B, ATAD2B, ATP2B1, BEX4, BRIX1, C10orf67, CALU, CDC20B, CEBPB, CIBAR1, CLDN9, COPS6, CSF3, CXCL11, DENND6A, DGCR6, DNAJB4, DYRK1A, EPHB2, ETF1, FANCC, FNBP1, FZD10, G0S2, GNPNAT1, HECTD1, IFNAR1, IKZF1, IRX5, ITGA8, KCNA6, KCTD15, KDSR, KPNA4, KRT7, LRP12, LSM4, MAN1C1, MAPK3, MCM3, METTL1, MFAP3, MIIP, MIS18BP1, NCOA3, NDEL1, NTF3, PAICS, PCYOX1, PNN, PPP1R10, PRPF38A, PRSS23, PSME4, PTK2, RAB9A, RIMS4, RPS12, RUNX2, SAC3D1, SERPINE2, SFRP1, SH2D5, SLC22A23, SLC7A6, SLCO4A1, SMURF2, SOCS6, STXBP1, SUPT20H, TENT4B, TLCD3A, UGDH, ZMYM2, ZMYND15, ZNF114, ZNF345, ZNF786, ZNF878, ZSCAN5A

Column: ADVS-8-2101458-s006.xlsx-S_Table_8_1_TCGA-Unnamed_674
Caption: Supporting Table 8.1  Click here for additional data file
Genes (82): ABO, ACTG1, ARID1A, ASB15, ASIC2, C1QL3, CALHM2, CAPN15, CD2AP, CDC6, CDCP1, CDKL3, CES2, CLPS, CLU, COLEC12, CXCL5, DDX17, DDX5, DUS3L, ECHDC2, EGR2, EIF2S3, EIF4E, ELL2, EVA1C, EXOSC7, FAM120AOS, FBXO4, FCER1G, FKBP15, FRAT1, FYB1, GABARAP, GALC, GAMT, GCNT1, GNG12, GPR107, GRB2, GTF2F1, HPS6, IDH1, IFFO1, IL2RG, INHBE, ITGA6, JUNB, KIN, LMO2, MAP2K5, MLX, MTPN, NSMCE1, NTF4, NUDCD3, PAGE2, RCN2, RHOU, RNF103, RPL13A, RPL38, RRP8, SEC61B, SERPINE3, SGK1, SLC4A1, SMC2, SMC3, SORT1, SPOPL, SRPRA, SRR, TM7SF2, TNFRSF12A, VPS29, YWHAE, ZBTB16, ZC3HAV1, ZNF263, ZNF580, ZWINT

Column: ADVS-8-2101458-s006.xlsx-S_Table_8_1_TCGA-Unnamed_675
Caption: Supporting Table 8.1  Click here for additional data file
Genes (83): ACP3, ACTR3B, ADARB1, ADCY4, ADGRG6, ADRM1, AGFG2, CAMKK2, CDC25B, CDC42SE2, CDK16, CERS3, CLDN12, CNTD1, DDX52, DHTKD1, DKK3, EEF1G, ELK4, FAM204A, FOXA1, GAS2L1, GFM1, GTF2F1, H1-5, HIRIP3, HJURP, HOXB8, KLC2, KLK10, MAN2B1, MAP3K20, MAPK7, MFSD6L, MKRN1, MLANA, MN1, MOCOS, MRPL16, MYCN, MYO9A, NFE2L2, NOP16, OSM, PCDH7, PCSK6, PHAF1, PHF21A, PIK3CA, PIK3R3, PIWIL2, PNO1, PSMG1, RAD51C, RAPGEF3, ROR1, RPL35A, RSRP1, SAP30L, SERPINF1, SLC25A36, SLC31A1, SLC35A4, SORCS1, SP140L, SRRM2, SRSF1, STAT6, SUB1, TADA3, TCL1A, TES, TLR4, TMT1B, TRIM38, TUBB2B, TUFM, ULK2, URB1, VMA21, XCL1, ZNF174, ZNF703
